Paper: PMC2857373
Gene lists read by software from the paper's tables and supplementary files (Rummagene). Names were converted to human gene symbols, whatever the organism studied; row order is not kept.

Column: marinedrugs-08-00629.nxml--Approved_gene_symbol
Caption: Depending on the family and subfamily type, some OATP members (**Table 1**)  SLCO expression at the protein (P) and mRNA (m) level in normal and cancerous human tissues. Each color represents a different gene familySLCO1A2SLCO1B1SLCO1B3SLCO1C1SLCO2A1SLCO2B1SLCO3A1SLCO4A1SLCO4C1SLCO5A1SLCO6A1
Genes (11): SLCO6A1, SLCO1C1, SLCO2B1, SLCO3A1, SLCO4A1, SLCO4C1, SLCO1A2, SLCO1B1, SLCO2A1, SLCO1B3, SLCO5A1
